Gene lists read by software from the paper's tables and supplementary files (Rummagene). Names were converted to human gene symbols, whatever the organism studied; row order is not kept.

Genes (6): RPS21, RPS16, RPS19, RPS17, RPS24, RPS27
Column: cs5c01785_si_001.pdf-1-Unnamed_1

Paper: PMC12054366
